Paper: PMC10636885
Gene lists read by software from the paper's tables and supplementary files (Rummagene). Names were converted to human gene symbols, whatever the organism studied; row order is not kept.

Column: 13073_2023_1240_MOESM3_ESM.xlsx-Table_S7_ResultsAllVariant-Gene
Caption: Genomic Medicine Multidisciplinary Team (GM-MDT); a detailed description of this process is provided elsewhere [**3**]  Additional file 3. Supplementary Tables S1-S9
Genes (61): GATA2, FLNA, HSD3B7, PLPPR5, WWOX, SLC39A13, LANCL3, IRAK4, BMP4, SLC5A7, ATP8B1, MCM10, FOXD3, ALG13, NPHP3, DOCK11, KCNQ1, VHL, WDFY3, G6PC3, KIF5C, RYR2, TUBA1A, HDLBP, DST, SLC4A1, FOXN1, ARX, RMND1, PIK3CA, BMP6, DOCK7, TYR, UBE2Q2, NTRK3, APP, CFI, PAX2, SLC34A1, TUBB2B, INPP5D, SEC23B, CHRNE, SLC30A10, ANK1, VDAC2, ACTC1, DHRS3, ABCB4, KDM2B, LEMD3, POR, SAMD9L, COG7, TNNI2, FBN1, RTTN, KMT2E, NPAS4, POLR2A, PSTPIP1

Column: 13073_2023_1240_MOESM3_ESM.xlsx-Table_S7_ResultsAllVariant-EnsGene
Caption: Genomic Medicine Multidisciplinary Team (GM-MDT); a detailed description of this process is provided elsewhere [**3**]  Additional file 3. Supplementary Tables S1-S9
Genes (53): FBN1, CHRNE, TNNI2, COG7, BMP4, MCM10, FLNA, VHL, G6PC3, RYR2, CFI, NPHP3, DOCK7, KMT2E, ATP8B1, SLC34A1, UBE2Q2, NTRK3, SAMD9L, PSTPIP1, PAX2, TUBB2B, TUBA1A, GATA2, NPAS4, VDAC2, DST, KDM2B, HDLBP, WWOX, HSD3B7, POR, ABCB4, KCNQ1, IRAK4, FOXN1, POLR2A, SLC4A1, SEC23B, TYR, ALG13, PIK3CA, ANK1, LEMD3, WDFY3, RMND1, RTTN, SLC39A13, KIF5C, SLC30A10, SLC5A7, INPP5D, ACTC1

Column: 13073_2023_1240_MOESM3_ESM.xlsx-Table_S8_Evidence_Causal-Unnamed_3
Caption: Genomic Medicine Multidisciplinary Team (GM-MDT); a detailed description of this process is provided elsewhere [**3**]  Additional file 3. Supplementary Tables S1-S9
Genes (7): FOXD3, SLC5A7, SLC39A13, DHRS3, CFI, HDLBP, SLC30A10
